Paper: PMC3449138
Gene lists read by software from the paper's tables and supplementary files (Rummagene). Names were converted to human gene symbols, whatever the organism studied; row order is not kept.

Column: 310278.f1.docx-1-Human_Ortholog
Caption: Table A1. Expression studies describing expression of relaxin family ligands and their receptors in mammals and teleosts.Table A2: Summary of the orthologous/paralogous relationships of the genes coding for relaxin family peptides and their receptors in humans, the gnathostome ancestor (post 2R ancestor), zebrafish and the remaining teleosts for which whole genome sequencing data is available.Table A3. Results of the site model of codon specific selection in mammalian and teleost RLN/INSL genes.Table A4. Results of the site model of codon specific selection in mammalian and teleost RXFP genes.Table A5. Results of the analyses using the branch-site model A of Zhang et al. [30] on relaxin family orthologues, specifying either teleosts or mammals as the foreground branch on which the alternate (alt) hypothesis of positive selection will be compared to the null model (ω=1, fixed).Table A6. Primers used to determine the relative expression of rln/insl and rxfp genes in zebrafish.Figure A1. Histograms presenting the proportion of sites showing evidence of positive selection in the branch-site model comparing teleost versus mammalian gene.Figure A2. Relative expression of relaxin ligand genes in zebrafish tissues.Figure A3. Relative expression of relaxin receptor genes in zebrafish tissues  Click here for additional data file
Genes (8): RXFP1 INSL3 RXFP2 INSL5 RXFP3 RLN3 RLN2 RXFP4
